Paper: PMC12744402
Source: Rummagene, which extracts columns of genes from supplementary tables. Genes are given as human symbols even where the study used another organism, and not in the table's order.

Column: 12943_2025_2527_MOESM2_ESM.docx-0-Gene
Genes (5): ITGAM, ITGB2, ITGAX, ITGAD, ITGAL
